Paper: PMC11815283
Source: Rummagene, which extracts columns of genes from supplementary tables. Genes are given as human symbols even where the study used another organism, and not in the table's order.

Column: Table1.docx-0-SNP; Table2.docx-0-Unnamed_0; Table3.docx-0-Characteristics
Genes (52): CYP1A1, VKORC1, C11orf65, POLG, ANKK1, CYP3A5, G6PD, NUDT15, TPMT, ITPA, OPRM1, UGT2B15, SLCO1B1, UGT1A4, CRHR1, HLA-B, ADD1, SCN2A, SCN1A, SLC22A1, HLA-A, UGT1A1, NAT2, COMT, CYP2D6, ABCB1, ALOX5, GRIK4, STXBP1, NOS1AP, IFNL4, CHIA, LTC4S, LTA4H, CYP2C19, CYP4F2, ACE, ADRB1, ALDH2, SLC47A1, EPHX1, HTR1A, CYP2B6, CYP3A4, CYP2C9, ADRB2, PPARG, SLC22A2, AGTR1, LDLR, DRD2, APOE
